Gene lists read by software from the paper's tables and supplementary files (Rummagene). Names were converted to human gene symbols, whatever the organism studied; row order is not kept.

Genes (17): CD44, EGFR, CD63, CD9, SFTPB, CD274, KHDRBS1, CD81, ENO2, PDGFRB, SOX2, NAP1L4, AGR2, MUC16, MUC1, GM2A, AFP
Column: fchem-12-1390050.nxml-TABLE_1-Unnamed_2

Paper: PMC11099832
